Paper: PMC11911909
Source: Rummagene, which extracts columns of genes from supplementary tables. Genes are given as human symbols even where the study used another organism, and not in the table's order.

Column: JPI-77-e70040.nxml-Table_2-Ensembl_ID
Genes (30): SETD7, CD247, PRDM1, PRRG3, RASD1, CADM2, MAST4, CALD1, ITGA6, PLTP, TENM3, LIN28B, LDLRAD3, HBS1L, HAPLN1, GNE, STOX2, ERMP1, ANO4, MEX3A, SEMA6D, FZD3, ADRA2A, FIGN, RBFOX2, ID1, PPDPF, MSX2, CNOT9, ABRACL

Column: JPI-77-e70040-s010.xlsx-lost-SYMBOL
Genes (253): RASSF10, PPM1H, ALDH1A2, NEDD4L, SMARCA5, CCNF, EDN3, UGT8, LINGO1, GRIK1, LMX1B, NR1H4, RNF185, GLI2, TBX6, WDR90, ADORA2A, CRAT, MICA, ANXA10, SUSD1, WDR26, MRPL13, DNAJC12, POLB, EPS8, FOXJ2, TSNARE1, AKAP8L, ANTXR2, SOX7, SLITRK1, TIAM1, NECAP2, NPLOC4, URI1, EXOC4, CDH12, DLL4, ESRRB, NT5C2, PHLPP1, PAQR3, PDLIM4, ZNF407, KIF5B, DONSON, IL5RA, LY75, TRAK1, ATPAF1, GGACT, MBNL3, LHX4, MZT1, STX17, PTPRC, MAP3K15, AMY2A, ACOX3, MAP7, PAPPA2, KCNQ1, DRC11, UNC13B, ZNF384, SUCLG2, ALOX5AP, OTOP3, TPPP2, ROCK1, VIPR1, GALNT1, CALU, CCN1, MAB21L2, EIF4G3, CYRIB, EPHA3, ANKRD46, IKZF2, FAT3, ADAMTS3, GRHPR, EXT2, PPP2R2B, TFCP2L1, PROCA1, NOC3L, ARL14EP, PTPRT, GPD2, KCNQ3, ADCK1, RNF2, MAST4, ABCC3, PRPS2, CLCN4, FBRSL1, RERE, SEMA3E, PXDNL, SH2D1A, SMC1A, GLYR1, FLNA, API5, EEA1, CPNE4, RUNDC3B, LRP1B, TCEANC, CCNA1, PPEF1, LDLRAD4, SRGAP1, MOK, RBBP5, ZFPM2, ATXN1, ANGPTL3, CADM2, TANC2, MVK, TSPAN5, CHRNA9, VGLL2, ERBB4, OR6B1, TRRAP, M1AP, EFNA5, ADGRL2, CAVIN4, ERCC6L, THSD7B, QTMAN, KIF5A, RAI2, FBXO7, ZFX, FBXW7, GDPD2, LUZP1, PDIA5, TMEM150A, VEZT, PPP4R2, NDUFA10, TDRD3, PUS10, TIGD5, DACH2, MELK, MFAP3L, CCDC166, SH3BP5, SRFBP1, TEKT4, IQCH, MECOM, FSTL1, RBM6, EPM2A, KCNS1, ZCCHC7, SETD4, ESCO1, AGR2, RNASE6, FARP1, SPIRE1, UBE2N, ARHGAP28, DNMT3A, CDH4, GALNT2, PDE4D, LSAMP, FKBP1B, CEP44, CTNNA3, MTAP, ZNF750, HTR4, RNF150, GADL1, MPST, PRR29, LGR5, USP44, AGBL4, TSHZ3, SDR42E1, KLHDC7A, ZIC5, MPPE1, CRHR1, CAMK2G, MPPED1, HNMT, DYSF, MEIS1, LMCD1, BNC2, MYPN, SUPV3L1, TLN1, FAM133B, MSRB3, MAPT, TMEM65, ANKRD28, RAB11FIP1, TM4SF19, DDX17, NCOR2, RNASEH2B, SLC25A13, RCN1, S1PR3, DDX10, CCDC83, FZD7, ARHGAP8, BANP, GNPAT, SLN, ABCA3, FNDC3A, ST3GAL3, PID1, TWSG1, ADD3, RPP30, IL9, XIAP, GRIN2C, PARP16, GALK2, LMO2, BACH2, AMBRA1, BASP1, CEP192, KCNJ3, WDSUB1, MBNL2, SNX24, ZDHHC17, HSDL2, TASL

Column: JPI-77-e70040-s004.xlsx-DMRWithim_GENE-SYMBOL
Genes (165): WAPL, HBS1L, CAPG, AASS, ADD3, RASSF2, SNRNP200, NT5C2, AP5M1, LTBP2, TPK1, IL17RA, IFNGR1, PRPH2, SSR3, SPATA13, DSC1, ATP9A, ERMP1, SMARCA2, KLHL15, ING5, PXDNL, LDLRAD3, AGPAT4, TRABD2A, CCM2L, RASD1, MEX3A, COL6A1, ABCB6, CTIF, OTULINL, IRF5, NCOA1, GALNT17, DYSF, MYO9A, TIAM2, MAP3K20, PLCD4, KIAA1549, NPHP4, ZNF423, ARHGEF28, TMEM132D, NFKB1, NTM, TSPAN32, ARHGDIA, ASTN1, CCND1, TRMU, PROK2, TENM3, MAP2K5, LSM11, CTNNA2, MAST4, EML1, FOXO3, EFCAB10, ACACA, DRC5, SRPX, MAF, CCNF, TNS1, NQO1, RD3, ZAR1L, KRT6A, CADM2, BTBD6, DIS3L2, ADGRF4, RREB1, CRYGN, NFATC2, SLCO3A1, P2RY6, SOSTDC1, ENOX2, NFIB, MGAT4A, CLCN4, CAMSAP3, BMI1, HAGHL, SLC1A1, STOX2, SH3GL2, NELL2, OSER1, LARP4, TOX2, FBRSL1, HERC2, RPL9, SUCLG2, USP48, ITSN2, PLXNB3, SEZ6L, PCIF1, TLCD5, ATP8B3, DHX38, TCF20, PPEF1, ENPP4, DCAF11, PKNOX2, DHX36, GPN2, FIGN, FBN2, BCOR, NR2E3, ARHGAP26, TASL, BOP1, SP2, DUSP7, GIMAP6, VAV3, EFTUD2, MASTL, PPME1, UBE2N, GALNT14, VAV2, TMEM192, HIVEP2, TPST1, IGF2BP3, LAPTM4B, INTS3, SLC25A13, PCSK5, UBA2, ADORA2A, TMEM132E, MAP3K15, ZFHX3, ECM2, SACK1G, ANO4, RFX3, GDPD5, HELZ2, RFK, FBXO16, NUAK1, NRK, CPA1, PDZD7, QPCTL, GAREM1, HTRA1, AGBL4, RBFOX2, CTBP1, TFIP11, TARP

Column: JPI-77-e70040-s004.xlsx-DMR_TSS_5K-SYMBOL
Genes (73): PLCD4, TRARG1, CFTR, CAPG, C1QL2, RASD1, SETD7, RGS10, CCND1, INTS3, SP2, MARCO, NGB, SH3RF1, TMEM263, CD247, GNAS, CHST7, RPL9, CASTOR2, LGALSL, ARHGDIA, WDR37, TFIP11, ATP1B1, PDZD7, EFNB1, PTPRC, TRMU, MAFK, CPA1, BIRC2, UBA2, POF1B, TMEM121, IRF5, HAGHL, ATP8B3, LSM11, SACK1G, AP5M1, RNASE6, CLDND1, ENOX2, CRYGN, OTOF, PRDM1, SLC71A2, GPN2, GNE, PDK1, TLCD5, OSER1, PPDPF, EFTUD2, ZNF532, VSTM2B, MSX2, TSPAN32, ECM2, GTF2IRD1, GIMAP6, DHX38, ABCB6, TNS2, BARX1, CCM2L, PTBP3, ING5, FBXO16, SNRNP200, ZDHHC20, CCNF

Column: JPI-77-e70040-s004.xlsx-DMR_5k_10K-SYMBOL
Genes (54): CCM2L, RNASE6, RGS10, GPN2, ZEB1, GOLPH3, KRT6A, SRPX, INTS5, GIMAP6, PDLIM4, CPA1, CHMP2B, EFTUD2, ABRACL, CUX2, RASD1, SS18, ABCB6, QPCTL, PDZD7, TNS2, RPL9, ING5, ENOX2, NHS, TFIP11, OTULINL, DHRS3, PLCD4, SP2, ADGRF4, DHX38, CD247, ADRA2A, CAPG, MASTL, NPHP4, TLCD5, ARHGEF28, BMI1, NGB, PCIF1, CCNF, KCNA3, NEBL, POPDC1, ARHGDIA, TRMU, MAFK, PTPRC, OSER1, RASSF2, SSR3

Column: JPI-77-e70040-s001.xlsx-DEGandDMiR-symbol
Genes (10): EDNRA, AMOTL2, KBTBD2, LHX8, KCNH8, INPP5A, ATP6V1C1, CSMD3, TFDP1, PCMTD1

Column: JPI-77-e70040-s001.xlsx-DMR_and_DEG-symbol
Genes (8): ERMP1, PPDPF, LDLRAD3, GNE, DHRS3, PLTP, MSX2, PRRG3

Column: JPI-77-e70040-s001.xlsx-DMR_and_DMiR-symbol
Genes (23): RASD1, LIN28B, ANO4, ITGA6, PRDM1, RBFOX2, CADM2, ABRACL, MEX3A, SEMA6D, FZD3, CNOT9, IL1RAPL2, CALD1, CD247, STOX2, MAST4, FIGN, ADRA2A, HBS1L, HAPLN1, TENM3, SETD7

Column: JPI-77-e70040-s001.xlsx-Table-symbol
Genes (31): PRDM1, HAPLN1, RBFOX2, STOX2, DHRS3, MAST4, RASD1, PLTP, ITGA6, ABRACL, CD247, PPDPF, FZD3, MSX2, ANO4, PRRG3, HBS1L, IL1RAPL2, LIN28B, SEMA6D, LDLRAD3, ADRA2A, CALD1, SETD7, CADM2, CNOT9, GNE, TENM3, ERMP1, FIGN, MEX3A

Column: JPI-77-e70040-s002.xlsx-Sheet1-Unnamed_17
Genes (8): XRCC3, ADRA2A, ADRA1B, GNG12, IL6, PROK2, POU2F1, GRM5
